Gene lists read by software from the paper's tables and supplementary files (Rummagene). Names were converted to human gene symbols, whatever the organism studied; row order is not kept.

Genes (18): ARVCF, CDKN2A, CERS2, CIT, DCPS, GAPDH, IDI1, MRPS31, MTUS2, MYOF, NBAS, NLRX1, PROCR, RRP9, SCLY, SPG7, SREK1, TP53I3
Column: oncotarget-09-24627.nxml--Gene_symbol
Caption: alterations by comparing the DEPs between the two groups of IK cells treated with **1**  Differentially expressed proteins in endometrial epithelial cells identified from iTRAQ analysisGAPDHCITTP53I3DCPSNLRX1IDI1ARVCFPROCRSCLYMTUS2MYOFNBASRRP9MRPS31SREK1SPG7CDKN2ACERS2

Paper: PMC5973874
